Gene lists read by software from the paper's tables and supplementary files (Rummagene). Names were converted to human gene symbols, whatever the organism studied; row order is not kept.

Genes (9): CPT1A, YWHAZ, GPX1, SLC6A1, ACACA, CAT, SOD1, FAS, LPL
Column: VMS3-10-e1414.nxml-TABLE_4-Target

Paper: PMC10951631
